Paper: PMC4245588
Source: Rummagene, which extracts columns of genes from supplementary tables. Genes are given as human symbols even where the study used another organism, and not in the table's order.

Column: nutrients-06-05265-s001.docx-0-Fraction; nutrients-06-05265-s001.docx-1-F2; nutrients-06-05265-s001.docx-2-F2; nutrients-06-05265-s001.docx-3-F2; nutrients-06-05265-s001.docx-4-F2; and 31 more
Caption: Figure 1. Details of the cytotoxicity scores and anti-inflammatory scores are provided in the **supplementary data**  Click here for additional data file
Genes (9): F11 F9 F7 F3 F5 ATP5PF F2 F8 F10
